Paper: PMC3779321
Gene lists read by software from the paper's tables and supplementary files (Rummagene). Names were converted to human gene symbols, whatever the organism studied; row order is not kept.

Column: v1.xml-Table_1-Gene_Symbol
Genes (15): PCCB, KLF10, CXCR4, ACTA2, IGFBP3, PFKFB3, ACLY, HCLS1, LGALS1, CD44, NFKBIA, PMP22, IER3, FLNA, TMSB10
